Source: Rummagene, which extracts columns of genes from supplementary tables. Genes are given as human symbols even where the study used another organism, and not in the table's order.

Genes (26): HERPUD1, BARD1, HSP90AA1, WAS, NDRG1, YY1AP1, MAPK1, SMAD4, GAB2, AKT1, HMGA1, POU5F1, AR, SETDB1, KEL, PCBP1, TAF1, CRKL, BTK, SERP2, BRCA1, MTCP1, JUN, RB1, NCOA1, CREBBP
Column: 41598_2023_Article_49930.nxml--Effect
Caption: An overview of the potential candidate gene targets whose simulated knockout affected the EWSR1-FLI1, FLI1-ETV**6**  Knocked-out genes with the largest net effect (\documentclass[12pt]{minimal} \usepackage{amsmath} \usepackage{wasysym} \usepackage{amsfonts} \usepackage{amssymb} \usepackage{amsbsy} \usepackage{mathrsfs} \usepackage{upgreek} \setlength{\oddsidemargin}{-69pt} \begin{document}$$\Delta $$\end{document}Δ) on EWSR1-ETV6PositivePCBP1YY1AP1SERP2KELHERPUD1WASPOU5F1NegativeGAB2BTKSMAD4JUNAKT1ARMAPK1RB1TAF1HMGA1CRKLMTCP1BARD1BRCA1HSP90AA1NDRG1CREBBPSETDB1NCOA1

Paper: PMC10766622
